Source: Rummagene, which extracts columns of genes from supplementary tables. Genes are given as human symbols even where the study used another organism, and not in the table's order.

Genes (809): PFN1, PCBP1, STAT3, SPR, CDSN, HSP90AA1, SLC4A8, HSPB1, KIF5B, TTLL12, NMD3, HADH, NCBP1, NUCB2, SULF2, NUP107, SULT2B1, MON2, BAG5, UMPS, FLAD1, DCPH1, LSM6, PCBP2, PAICS, MARS2, PTGES3, PPP2R2B, PCCB, TSLIG3B, DDX39B, PHF2, DDX39A, HADHA, PSMD14, PDS5A, RNPEP, PPA2, EPRS1, KPNB1, FDXR, CKMT1B, ACACB, MROH1, GPD1L, STK39, SCYL1, CCT3, SMARCC2, LTN1, UBE2V2, PMPCB, HNRNPA2B1, ACO1, CHD3, GMPS, POTEI, OTUB1, JUP, ACO2, COPA, SACK1H, TARS1, PSMD1, OAT, ISOC2, PRKCZ, UBA1, THUMPD3, DNM2, HDAC1, MVK, CLTC, ERP29, IARS1, MCM2, YWHAQ, GSTM3, KRT82, SERPINH1, TRIM28, SEC31A, IDH2, DSTN, RPS16, EIF4A3, PSMC3, HUWE1, SRRT, DDB2, NUP85, GOT2, DPYSL2, PKLR, KARS1, AP3B1, KYNU, SF3B3, PKD1, MYH9, VCP, SFPQ, ABHD11, ACADS, SAE1, ANXA5, DNAJA1, STARD10, MYH7B, HYOU1, PREX1, PRDX5, DNAJB1, HEATR6, PIP, AP1B1, POLR2A, COPG1, PPP2CA, EML4, SEPTIN7, CCT7, ACACA, RAN, UNC45A, INPP4B, GNB2, CFL1, RPL23, CYCS, AARS1, HNRNPH1, CTNNAL1, MCM5, PRDX6, ALDH18A1, PMPCA, USP9X, EML2, IVD, KRT4, KHDRBS1, IQGAP1, PLRG1, RPL4, TPP2, ALB, KRT10, PRRC2C, CS, NADSYN1, HIBCH, XIRP2, FMN1, GDI2, SUPT6H, FASN, ABCE1, SERPINB3, CYFIP2, HTT, MCCC1, ASNS, HEXB, RPL14, MSH6, PRPF6, NPEPL1, AKR1A1, H1-0, TKT, ALDH1B1, SMC4, KRT6A, PITRM1, DOP1A, PCDH17, MED12, RPS5, HDAC2, OLA1, CCT2, OGA, XRCC6, CTBP2, PGP, GNB1, EPS8L2, BRWD1, ACTB, HARS1, YWHAG, PRDX4, MAPK10, PSMD7, BUB3, IDI1, PRDX1, BIRC6, KRT9, PPP1CB, PYCR2, RAD23A, NAGK, TNPO1, BCLAF3, PSMA2, MDH1, PSMC4, PKM, SPTBN2, ETFB, PPP4R3A, ADH5, GLUD1, AHCY, SORD, SRSF3, CSNK2A1, PAPSS2, SDHA, U2AF2, COPB1, HNRNPF, GDI1, NAPRT, XPNPEP1, RECQL, SPTAN1, AK2, DRC11, RPL15, AIMP1, HNRNPH2, KPNA2, XPO7, PAH, MTOR, RARS1, NCAPD2, WDR77, H2AC1, EIF2B5, ACTN1, NARS1, LGALS3, GANAB, RBM12, PRDX2, IDE, EZR, SF3A3, RANGAP1, SUCLG1, UGGT1, USP5, CARM1, NAA15, MMS22L, SCRN1, IPO5, VBP1, MCM3, CDC42, GAN, ANKRD18B, OGFR, ECHS1, DDX1, TCP1, TCHH, UPF1, TNPO2, L2HGDH, SEC23B, ERO1A, TAGLN2, CASP14, POLD2, MCCC2, BAG6, S100A11, MYO6, CTPS1, KRT33B, DNAJA2, PSMB2, ATIC, XRCC5, PDIA6, GGCT, IQGAP2, ACTN4, SART3, RPS18, TRIP6, DNAH10, RPS3, LCMT1, KRT2, ARPC2, UBE2Z, PYCR1, ECPAS, GFRA1, PSMD13, TLN1, VPS35, CSTB, IMPDH2, PDHA1, CBX3, ESD, FN3KRP, IDH3A, P4HA1, SEC24C, ALDH16A1, DPP3, PPAT, ABAT, RPS2, DHX15, IPO7, UBA2, PSMB4, HCFC1, ACE, KRT80, EIF3D, TUBB6, AGR2, GSDMA, PFKL, DARS1, PTPN23, GAPDH, MYOF, UBE2L3, HSPA2, INO80, AKR7A2, ABCC8, PRKAA1, NUP188, EIF3F, PYGL, ACP1, MDH2, ARPC3, HEXA, XPO1, PPIA, PSMB5, MYO1B, MMUT, NT5C2, DSG1, HNRNPM, SPTBN1, RPL5, IRF2BPL, ARF5, COPB2, BCAT2, G3BP1, RAD23B, DHX9, SHROOM3, RPS3A, PHGDH, ALDOA, HSP90B1, IARS2, ASPM, KDM1A, YWHAZ, PRMT1, YWHAE, GNPNAT1, EIF4A2, MYH14, GART, HDGF, KRT13, BAG3, PABPC1L, COG3, CUL3, HDHD5, PCNA, HNRNPL, LYPLA1, NOL3, CLTCL1, PPT1, TKFC, CYFIP1, YWHAH, GOLGB1, CAPNS1, KPRP, HMGB1, ZMYM2, SFN, ACTR1A, MCM4, HASPIN, PSMA3, P4HB, RAC1, RPS9, RICTOR, NME1, CSRP1, SYNCRIP, CAPZB, TNFRSF21, PTBP1, TRIM25, PRMT5, PDXK, HSD17B10, NPEPPS, STAT1, SEH1L, COPS3, LARS1, NOSIP, CNOT1, ALDH5A1, GLO1, CAPN1, MYO7A, U2AF1, NSUN2, ALDH4A1, DCUN1D1, MTHFD1, KRT85, GCN1, ECH1, RAE1, GLOD4, WBP4, SEC23A, HMBS, APEH, GAA, AZGP1, TNR, UBR4, MYL6, FLNB, MCM7, DNAAF5, FLII, PEBP1, PAPSS1, ETFA, OXCT1, KRT78, SNRNP200, ACSF2, PSME1, PNPO, RACK1, CBR1, POLR2B, CTSA, PSMA4, KRT5, HK1, GNS, BNIP5, MAPK8, PPP6R3, MYH10, EEF2, KRT15, RPL18, HSPA4, CAD, CALM3, MAT2A, PNP, RUVBL1, SF3B2, CPT2, DHTKD1, ECI1, PRPF8, PFN2, PREP, MTSS1, EIF3B, IDH3B, MMS19, SRM, ACTBL2, PSMD3, PCCA, PLEC, TPI1, PCNT, PRPF19, TUBB4B, TRIM33, ARL6IP4, LRPPRC, CCT8, NONO, KHSRP, RTCB, ATP6V1A, H4C16, NIBAN2, TALDO1, CLIC1, PSMB1, APC, TTN, DCD, CTBP1, TBCD, PFKP, TUBB8, GMPPB, COL4A6, HPRT1, PCMT1, YWHAB, PLK2, ERAP1, TUBA1A, PABPC1, RPS6, RAB5A, SHMT1, ACOT7, CCT4, PFKM, INF2, S100A7, HIBADH, HSPA5, ELP2, WARS1, ATG7, NUP160, EEF1G, XPO5, ADK, MATR3, KRT79, TARDBP, RAB1B, DNPEP, TUBB, GFM1, POFUT1, GSPT1, PGAM1, ORC3, HNRNPA1L2, FBXL18, KRT73, NUTF2, NCCRP1, TCOF1, PSMC6, PGLS, RBBP7, CDK9, MCM6, IPO9, FLNA, NRBP1, ACLY, MSH2, ACTR2, OGDH, CORO1C, PTPN1, PSMC2, PPP2R1B, DOCK6, ACTL6A, CCT5, PSME2, USP7, REV3L, EEF1A2, GEMIN5, USP14, ARIH1, CTNNB1, ANK3, RPS11, SIN3A, CSE1L, SERPINB12, NDUFS1, PC, EIF3A, KNTC1, NUMA1, PPP2R2A, KRT8, BLVRA, HADHB, GCDH, SUCLG2, PDCD6IP, SHMT2, ACOT2, USP15, WDR1, SDSL, SLC3A1, AKR1C2, DDX3X, PGK1, CORO1B, PYGB, SF3B1, RRM1, KRT1, PSMD5, FLNC, XPOT, ATP5F1B, THNSL1, CARS1, GREB1, EEF1A1, DDX17, MCTS1, ASMTL, HSPD1, CAND1, VARS1, PTPN13, RNH1, UBE4B, SGSH, ISOC1, ALDOC, PCK2, BTD, RPS12, TNPO3, HSPA1B, CTSD, DECR1, IPO11, HSPH1, FILIP1L, DIDO1, DLD, USP34, TXNRD1, NPM1, HSPA4L, PRDX3, G6PD, IDH1, PPA1, KRT19, SEPHS1, HSPA8, INTS1, SEPTIN8, LTA4H, FBP1, NQO1, CARHSP1, ANKRD50, AP1M2, THOP1, KRT75, DIAPH1, PYCR3, ANXA2, PSMD6, RO60, CCT6A, ARHGAP6, SURF4, CPNE1, HSPE1, RCC2, HNRNPU, PTPA, GATD3, MAPK3, SELENBP1, EIF2B4, EIF2B3, C1QBP, CHD4, PRKDC, ARL3, S100A9, STIP1, PEPD, DYNC1H1, TUBA3D, ACAD9, CTNNA1, ENO1, PSMC1, HSPBP1, ATP5F1A, HAT1, LAMA5, ARPC1B, PSMA6, TMPO, DDB1, PTGR2, RAB5C, PPP1CA, EPPK1, KRT77, ASS1, NCKAP1, VAV2, PGD, KRT18, TCF20, LAP3, UGDH, RPS7, NPLOC4, CBS, PDIA4, IDH3G, S100A8, HSP90AB1, HSDL2, CALR, ELAC2, EGFL6, PSMD2, NT5DC1, COPE, DSP, PDHB, HNRNPK, CTSB, TUBB3, LARP1, RUVBL2, TUFM, H1-5, APEX1, KRT16, APRT, ALDH7A1, GSR, ESYT1, RTN3, ME1, MIF, CRABP2, ILF2, GFPT1, ACTR3, TUBA4A, TXNDC5, KRT14, KRT17, LONP1, LYZ, FKBP4, SEPTIN9, RBBP4, ACADVL, HSPA9, CEP350, GTF2I, GALK1, DDX6, EIF4A1, ENO3, SRP72, IPO4, FBXO22, PDIA3, KRT86, PPP2R1A, AIP, ACAT1, ACAT2, PPP2R5C, LDHA, HRNR, GPI, MAPK9, POLDIP2, AP1G1, NME2, PUF60, HIVEP2, FABP5, TRAP1, EFTUD2, AP2A1
Column: CB-003-D2CB00183G-s002.xlsx-raw_data-Unnamed_2

Genes (283): PREX1, NPEPPS, H3C12, RCC2, KNTC1, TUBB2B, H2AZ2, PSME1, ESYT1, HSPH1, PCBP1, PSME2, IDH2, FLNA, DDX1, S100A11, H2AC17, TUBA1A, DYNC1H1, GLUD1, FLNB, NMD3, PDS5A, ACACA, STARD10, PYCR3, TRIM28, DLD, PGD, PFKL, ENO1, ALDH18A1, AP1B1, INPP4B, TUBA8, GPI, PMPCA, ATIC, PFKP, G6PD, COPA, PLEC, COPB1, MYH14, ECHS1, PRDX5, NPEPL1, HDGF, FBP1, GLO1, HSPB1, PRKDC, ACTN1, TXNDC5, GOT2, GAPDH, TUBA4A, RNH1, GSR, ALDH16A1, CTSD, CS, DHX9, ACAD9, PPT1, TXNRD1, MMS19, GANAB, MAPK9, NME2, CCT5, PKM, ECPAS, MCCC1, HYOU1, PPP2R1B, FLNC, XPO5, HSPA2, ACACB, KIF5B, GNB1, PGK1, XRCC5, STAT1, CALR, ETFA, ACTA1, PPP2R1A, AKR1C2, YWHAQ, LARS1, RPS2, EPPK1, VCP, DSTN, PRMT5, PFN1, HSP90AB1, UBA2, TNPO1, ACADVL, H2AJ, CLTC, RUVBL1, DDX39B, ATP5F1B, HSPA8, HUWE1, IARS2, CFL1, YWHAZ, KYNU, HSPA1L, PAPSS1, TARS1, PGAM1, OGA, H2AC1, PDXK, IARS1, HSD17B10, COPG1, CAND1, HADHB, ABAT, UGDH, PDIA4, BTD, PRMT1, HNRNPF, HADHA, H3-7, PPIA, PITRM1, SNRNP200, CHD4, ACTBL2, ACTA2, GALK1, PTGES3, EEF1A1, HSP90AA1, H2AZ1, HNRNPM, CCT3, CORO1B, PCCA, H2AC20, EZR, STIP1, TUBB, NUMA1, TKFC, GDI2, STAT3, RARS1, WDR77, PREP, CALM3, HSPA5, TUFM, PGAM2, TUBB4B, ACTR2, MCM7, HSPA1B, PPP2CA, PPP1CB, HSPD1, EEF1A2, MYH9, NQO1, HNRNPU, WDR1, PDIA3, GCN1, YWHAE, AGR2, CCT7, YWHAG, HADH, GNB2, ACTN4, PSMC3, YWHAB, HSPA4, ARPC1B, MIF, HSPA9, XPO1, H2AX, IPO7, MCCC2, PCBP2, LAP3, CSE1L, PSMD2, PRDX6, INF2, TUBB3, TKT, TAGLN2, PSMB2, MCM5, OTUB1, PFKM, ACTR3, SHMT2, PRDX1, SF3B1, CYFIP1, SUCLG1, EEF1G, FABP5, GFPT1, DSP, CTSB, EEF2, POTEI, ACLY, GMPS, DHX15, DNM2, DDX39A, TUBB6, SF3B3, MTHFD1, TCP1, GART, PSMC1, H2AC25, IPO4, MSH6, IPO5, UBA1, HEATR6, PCK2, PAPSS2, IQGAP1, NAPRT, KPNB1, TUBB8, HPRT1, FASN, PC, DNPEP, PPP2CB, LSM6, ACTB, HSP90B1, AARS1, RAD23B, SHMT1, MDH2, DCPH1, MCM3, PAICS, MYH10, PRPF8, TRAP1, ADK, HK1, VPS35, ATG7, PDHA1, ALDOA, GDI1, PMPCB, NME1, TRIM25, PSMC4, ACO2, NPM1, EIF4A1, PPP2R2A, NCBP1, CAD, P4HB, EPRS1, PABPC1, TUBA3D, TPI1
Column: CB-003-D2CB00183G-s002.xlsx-allProteins-Unnamed_1

Genes (5): PITRM1, HSPA1B, HNRNPM, HSPA8, HSPA2
Column: CB-003-D2CB00183G-s002.xlsx-met_enriched-Unnamed_1

Paper: PMC9533414
